Gene lists read by software from the paper's tables and supplementary files (Rummagene). Names were converted to human gene symbols, whatever the organism studied; row order is not kept.

Genes (1166): A2ML1, ABCE1, ACAA1, ACAP2, ACAT1, ACAT2, ACBD3, ACO2, ACP1, ACP3, ACP7, ACSL1, ACTA1, ACTB, ACTC1, ACTG2, ACTN1, ACTN4, ACTR2, ACTR3, ACY1, ADH1C, ADH5, ADH7, ADIRF, ADPGK, ADSS2, AGR2, AGT, AGTRAP, AHCYL1, AHNAK, AHSG, AIMP1, AK2, AKR1A1, AKR1B1, AKR1B15, AKR1C1, AKR1C2, ALB, ALCAM, ALDH1A1, ALDH1A3, ALDH3A1, ALDH7A1, ALDH9A1, ALDOA, ALDOC, ALOX15, ALOX5, ALYREF, AMPD2, AMY1A, ANKRD22, ANP32A, ANP32B, ANPEP, ANXA1, ANXA11, ANXA2, ANXA3, ANXA4, ANXA5, ANXA6, ANXA8, AP1B1, AP2A1, APCS, APEH, API5, APMAP, APOA1, APOA2, APOA4, APOBR, APOC1, APOC2, APOC3, APOE, APPL1, APRT, AQP1, AQP3, AQP5, ARF4, ARF5, ARFGEF1, ARG1, ARHGAP1, ARHGDIA, ARHGDIB, ARL6IP1, ARL6IP5, ARPC1B, ARPC2, ARPC3, ARPC4, ARPC5, ARPC5L, ASL, ASPH, ASPRV1, ASRGL1, ASS1, ATL3, ATOX1, ATP1A1, ATP2B4, ATP5F1A, ATP5F1B, ATP5F1C, ATP5F1D, ATP5F1E, ATP5IF1, ATP5ME, ATP5MJ, ATP5PF, ATP5PO, ATP6AP1, ATP6AP2, ATP6V0A1, ATP6V1A, ATP6V1B2, ATP6V1D, ATP6V1E1, ATP6V1F, ATP6V1G1, ATP6V1H, AZGP1, AZU1, B2M, B4GALT1, BACE2, BANF1, BASP1, BCAP31, BCL2L13, BCL2L15, BIN2, BLMH, BPI, BPIFA1, BPIFB1, BPIFB2, BPIFB4, BTF3, BUB3, BZW1, BZW2, C19orf33, C1QBP, C1orf116, C3, C4A, C5, C5orf46, C6orf58, C9, CALM1, CALML3, CALML5, CALR, CALU, CAMP, CAND1, CANX, CAP1, CAPG, CAPN1, CAPN2, CAPNS1, CAPRIN1, CAPS, CAPZA1, CAPZA2, CARHSP1, CASP14, CAST, CAT, CAV2, CBFA2T3, CBR1, CBR4, CCAR2, CCDC47, CCT2, CCT3, CCT4, CCT5, CCT6A, CCT7, CCT8, CD14, CD36, CDA, CDC37, CDC42, CDH1, CDSN, CEACAM1, CEACAM5, CES1, CES2, CFB, CFI, CFL1, CHCHD3, CHID1, CHL1, CHMP1A, CHMP2A, CHMP2B, CHMP4B, CHP1, CIB1, CKAP4, CKMT1A, CLC, CLCA4, CLIC1, CLIC4, CLIC6, CLNS1A, CLPTM1, CLTA, CLTC, CLU, CMPK1, CNDP2, CNN2, CNOT12, COG1, COMT, COPA, COPB2, COPE, COPS8, CORO1A, CORO1C, COTL1, COX4I1, COX5A, COX5B, COX6A1, COX6B1, COX6C, COX7A2L, COXFA4, COXFA4L3, CP, CPA4, CPNE1, CPNE3, CPSF1, CRIP2, CRISP3, CRNN, CRP, CRYM, CRYZ, CS, CSDE1, CSE1L, CSNK2B, CST3, CSTA, CSTB, CTBS, CTNNA1, CTSA, CTSB, CTSC, CTSD, CTSG, CTTN, CYB5B, CYB5R1, CYB5R2, CYB5R3, CYBA, CYBB, CYCS, CYRIB, CYSRT1, DBI, DBNL, DCD, DDT, DDX1, DDX39A, DDX39B, DDX3X, DDX5, DECR1, DEFA1, DENR, DHRS4, DIABLO, DLAT, DLD, DLGAP2, DLST, DMBT1, DMKN, DNAJA2, DNAJB1, DNAJC3, DNAJC5, DNASE1L1, DNASE1L2, DNM2, DPP3, DPP7, DPYSL2, DSC1, DSC2, DSC3, DSG1, DSG3, DSP, DUSP14, DYNC1H1, DYNC1I2, DYNC1LI1, DYSF, EBP, ECH1, ECHS1, ECI1, EEF1A1, EEF1B2, EEF1D, EEF1G, EEF2, EFHD2, EFTUD2, EHD1, EIF2AK2, EIF2B2, EIF2S3, EIF3B, EIF3E, EIF3F, EIF4A1, EIF4A2, EIF4A3, EIF4E, EIF4H, EIF5, EIF5A, EIF6, ELANE, EML2, ENO1, ENPP4, EPHX1, EPPK1, EPS8L2, ERH, ERLIN2, ERO1A, ERP29, ESD, ETFA, EVPL, EZR, F11R, F2, F3, F5, FABP5, FAF2, FAM107B, FAM174A, FAM3B, FASN, FAU, FCER1G, FCGBP, FERMT3, FGA, FGB, FGF2, FGG, FGR, FH, FKBP1A, FLG, FLG2, FLNA, FLNB, FLOT1, FLOT2, FN1, FPR1, FPR2, FTH1, FURIN, FUS, FXN, FXYD3, G3BP1, G6PD, GALE, GAN, GANAB, GAPDH, GBP6, GC, GCA, GCN1, GDA, GDI2, GET3, GGCT, GGH, GIPC1, GLIPR2, GLRX, GLTP, GLUD1, GLUL, GMPS, GNAI2, GNAI3, GNB1, GNB2, GNG5, GNPDA1, GOLM1, GOT1, GOT2, GP2, GPI, GPRC5B, GRB2, GSDMA, GSDMD, GSN, GSR, GSS, GSTA1, GSTA2, GSTK1, GSTO1, GSTP1, GTF2A1, GYG1, H1-0, H1-10, H1-2, H1-3, H1-4, H1-5, H2AC11, H2AC18, H2AC21, H2AC6, H2AX, H2AZ1, H2AZ2, H2BC12, H2BC13, H2BC14, H2BC15, H2BC18, H2BC21, H2BC4, H2BC5, H3-3A, H3-4, H3-7, H3C15, H4C1, HADH, HADHA, HADHB, HAL, HARS1, HBA1, HBB, HCLS1, HDGF, HDLBP, HEBP2, HIGD1A, HINT1, HK1, HLA-A, HLA-B, HLA-C, HLA-E, HM13, HMGA1, HMGB1, HMGB2, HMGN2, HMOX2, HNRNPA0, HNRNPA1, HNRNPA2B1, HNRNPA3, HNRNPC, HNRNPDL, HNRNPH1, HNRNPK, HNRNPL, HNRNPM, HNRNPR, HNRNPU, HNRNPUL2, HP, HP1BP3, HPX, HSD17B10, HSD17B12, HSP90AA1, HSP90AB1, HSP90B1, HSPA1A, HSPA2, HSPA4, HSPA5, HSPA8, HSPA9, HSPB1, HSPD1, HSPE1, HSPH1, HTRA1, HYOU1, IAH1, IDE, IDH1, IFIT1, IFIT3, IGF2, IGLL5, IL16, IL1RN, IL36G, IL37, ILF3, IMMT, IMPA1, IQGAP1, IRS4, ISG15, ITGAL, ITGAM, ITGB2, ITIH4, ITPA, IVL, JCHAIN, JUP, KARS1, KLK10, KLK14, KLK5, KLK9, KNDC1, KRT1, KRT10, KRT13, KRT14, KRT15, KRT16, KRT17, KRT18, KRT19, KRT2, KRT23, KRT24, KRT4, KRT5, KRT6A, KRT6B, KRT7, KRT73, KRT8, KRT9, KRTDAP, KYNU, LACRT, LAD1, LAMTOR3, LANCL2, LAP3, LASP1, LBR, LCN1, LCN15, LCN2, LCP1, LDHA, LDHB, LETM1, LGALS3, LGALS3BP, LGALS7, LITAF, LMNA, LMO7, LPO, LRBA, LRG1, LRRC26, LRRC59, LRRFIP1, LSM2, LSM3, LSP1, LSR, LTA4H, LTF, LUM, LYPD2, LYZ, M6PR, MACROH2A1, MAN2B1, MAP2, MAP4, MAPK1, MAPK14, MAPK1IP1L, MAPK3, MAPRE1, MAT2A, MATR3, MBNL1, MCFD2, MCM5, MDH1, MDH2, ME1, MESD, MGP, MIF, MISP, MMP8, MMP9, MNDA, MPC1, MPO, MRPL45, MS4A3, MSLN, MSN, MSRB1, MT-CO2, MTA2, MTHFD1, MTPN, MUC1, MUC4, MUC5AC, MUC5B, MUC7, MVB12A, MVP, MX1, MYH14, MYH9, MYL12A, MYL12B, MYL6, NACA, NADSYN1, NAGK, NAMPT, NANS, NAP1L4, NAPA, NAPRT, NCF2, NCKAP1, NDRG1, NDUFAB1, NDUFB10, NDUFB6, NDUFC2, NDUFV2, NEU2, NHERF1, NIBAN1, NIBAN2, NIPSNAP3A, NME2, NONO, NPEPPS, NPM1, NRAS, NSDHL, NSF, NUCB1, NUCB2, NUCLEOLIN, NUP62, OAS3, OCIAD1, ODAM, OLFM4, OPRPN, ORM1, OSBP, OSTF1, OTUB1, OXSR1, P2RY8, P4HB, PADI4, PAICS, PAIP2, PAK2, PARK7, PCBP1, PCDH1, PCDHGA6, PCMT1, PCNA, PDCD10, PDCD6IP, PDIA3, PDIA4, PDIA6, PDLIM1, PDLIM5, PDXDC1, PEBP1, PFDN4, PFKP, PFN1, PGAM1, PGD, PGK1, PGLS, PGM1, PGM2, PGRMC1, PHB1, PHB2, PHGDH, PI3, PICALM, PIGR, PIN1, PIP, PKM, PKP1, PKP3, PLA2G4B, PLEC, PLEKHO2, PLG, PLIN3, PLS3, PM20D1, PML, PNP, PODXL, POLDIP3, POR, POTEE, POTEF, POTEI, PPA1, PPA2, PPIA, PPIB, PPL, PPP1CC, PPP1R12A, PPP2R1A, PPP2R2A, PPP4C, PRAP1, PRB1, PRB2, PRB3, PRB4, PRDX1, PRDX2, PRDX3, PRDX4, PRDX5, PRDX6, PRH1, PRKCD, PRKDC, PROM1, PRPF19, PRPH, PRR27, PRR4, PRSS8, PRTN3, PSAPL1, PSMA1, PSMA2, PSMA3, PSMA4, PSMA5, PSMA6, PSMA7, PSMB1, PSMB10, PSMB2, PSMB3, PSMB5, PSMB6, PSMB7, PSMB8, PSMC1, PSMC2, PSMC3, PSMC6, PSMD1, PSMD14, PSMD2, PSMD6, PSMD7, PSME1, PSME2, PTBP1, PTMA, PTMS, PXN, PYCARD, PYGB, PYGL, QSOX1, RAB11B, RAB11FIP1, RAB13, RAB14, RAB21, RAB27A, RAB35, RAB3D, RAB6A, RAB7A, RAC1, RAC2, RACK1, RAD23A, RAD23B, RALB, RALY, RAN, RANBP1, RAP1B, RARRES1, RBM15B, RBM3, RBM8A, RBMX, RETN, RHOA, RHOG, RIGI, RNASE1, RNASE2, RNASE3, RNASE7, RNH1, RNPEP, RPA2, RPL10A, RPL12, RPL13, RPL13A, RPL14, RPL15, RPL17, RPL18, RPL18A, RPL19, RPL21, RPL22, RPL23, RPL23A, RPL24, RPL27, RPL27A, RPL28, RPL29, RPL3, RPL30, RPL31, RPL32, RPL34, RPL35, RPL35A, RPL36, RPL37A, RPL38, RPL4, RPL5, RPL6, RPL7, RPL7A, RPL8, RPL9, RPLP0, RPLP1, RPLP2, RPN1, RPN2, RPS10, RPS11, RPS12, RPS13, RPS14, RPS15, RPS16, RPS17, RPS18, RPS19, RPS2, RPS20, RPS21, RPS23, RPS26, RPS27, RPS28, RPS29, RPS3, RPS3A, RPS4X, RPS5, RPS6, RPS7, RPS8, RPSA, RPTN, RRBP1, RSPH9, RTN3, RTN4, RUVBL1, RUVBL2, S100A10, S100A11, S100A12, S100A14, S100A16, S100A2, S100A4, S100A6, S100A7, S100A8, S100A9, S100P, SAA1, SAA2, SACK1H, SAFB2, SAMD9, SAMHD1, SAMM50, SAR1B, SBSN, SCAMP2, SCEL, SCFD1, SCGB1A1, SCGB1C2, SCGB1D1, SCGB1D2, SCGB2A2, SCP2, SDCBP, SDCBP2, SDF4, SDR9C7, SEC13, SEC22B, SEC61B, SEL1L, SEMG1, SEMG2, SEPTIN11, SEPTIN7, SEPTIN8, SERBP1, SERPINA1, SERPINA12, SERPINA3, SERPINB1, SERPINB12, SERPINB13, SERPINB3, SERPINB4, SERPINB5, SERPINC1, SERPINF1, SERPING1, SF3A3, SF3B3, SF3B5, SFN, SFPQ, SFT2D2, SH3BGRL, SH3BGRL3, SH3GL1, SIRPA, SLC13A2, SLC25A3, SLC25A5, SLC26A2, SLC27A4, SLC2A3, SLC6A14, SMARCB1, SMR3B, SND1, SNRNP40, SNRPD1, SNRPD2, SNRPD3, SNRPF, SNX2, SNX5, SOD2, SORD, SORT1, SPCS2, SPINT1, SPRR3, SPTAN1, SPTBN1, SPTBN2, SQOR, SRGN, SRRM2, SRRT, SRSF1, SRSF2, SRSF3, SRSF5, SSR2, ST13, STATH, STMN1, STOM, SUB1, SUCLG2, SULT2B1, SUMO2, SUPT20HL2, SYK, SYPL1, TACC2, TACSTD2, TAGLN2, TALDO1, TAP1, TAP2, TBCA, TCN1, TCP1, TECR, TF, TFG, TGM1, TGM2, TGM3, THBS1, TJP1, TJP2, TKT, TLN1, TLR2, TM9SF2, TMEM109, TMEM40, TMOD3, TMPRSS11A, TMPRSS11E, TMSB10, TMSB4X, TNFSF13, TOMM20, TOMM22, TOP1, TOR1AIP1, TP53I3, TPD52, TPI1, TPM3, TPPP3, TPT1, TREX2, TRIM28, TRIM29, TRMT112, TSPO, TST, TTR, TUBA1A, TUBA1B, TUBA1C, TUBA4A, TUBB, TUBB4B, TUBG1, TUFM, TWF2, TXN, TXNDC17, TXNL1, TXNRD1, TYMP, U2AF2, UBA1, UBA52, UBAP1, UBE2K, UBE2L6, UBE2V1, UBE2V2, UGDH, UGP2, UNC13D, UPK3BL1, UQCRB, UQCRC1, UQCRC2, USP15, VAMP3, VAPA, VARS1, VAT1, VAV1, VCL, VCP, VIM, VPS35, VPS37B, VPS4B, VSIG10L, VTN, WARS1, WASF2, WDR1, WDR77, XRCC6, YARS1, YBX1, YBX3, YOD1, YWHAB, YWHAE, YWHAG, YWHAH, YWHAQ, YWHAZ, ZC3HAV1, ZG16B, ZNF185, ZRANB2, ZYX
Column: ao2c01864_si_002.txt--Gene
Caption: ao2c01864_si_002.txt

Genes (35): AKR1C2, APOE, BACE2, BIN2, BPIFA1, CAV2, CIB1, CLU, CSE1L, DSC3, DSP, EEF1A1, EFHD2, F3, FGA, G3BP1, GNB1, GNB2, HNRNPL, HSP90AA1, KRT23, MBNL1, PDXDC1, PODXL, PPL, PPP4C, PTMA, RAB14, S100A7, SERPINB3, SERPINB4, SQOR, TUBB4B, UBE2L6, VTN
Column: ao2c01864_si_005.txt--Gene
Caption: ao2c01864_si_005.txt

Genes (1091): A2ML1, ABCE1, ACAA1, ACAP2, ACAT1, ACAT2, ACBD3, ACO2, ACP1, ACP3, ACSL1, ACTB, ACTN1, ACTN4, ACTR2, ACTR3, ACY1, ADH1C, ADH5, ADH7, ADIRF, ADPGK, ADSS2, AGR2, AGT, AHCYL1, AHNAK, AHSG, AIMP1, AK2, AKR1A1, AKR1B1, AKR1C1, AKR1C2, ALB, ALCAM, ALDH1A1, ALDH1A3, ALDH3A1, ALDH7A1, ALDH9A1, ALDOA, ALDOC, ALOX15, ALOX5, ALYREF, AMPD2, AMY1A, ANKRD22, ANP32A, ANP32B, ANPEP, ANXA1, ANXA11, ANXA2, ANXA3, ANXA4, ANXA5, ANXA6, ANXA8, AP1B1, AP2A1, APCS, APEH, API5, APMAP, APOA1, APOA2, APOA4, APOBR, APOC1, APOC2, APOC3, APOE, APPL1, APRT, AQP1, AQP3, AQP5, ARF4, ARF5, ARFGEF1, ARG1, ARHGAP1, ARHGDIA, ARHGDIB, ARL6IP1, ARL6IP5, ARPC1B, ARPC2, ARPC3, ARPC4, ARPC5, ARPC5L, ASL, ASPH, ASPRV1, ASRGL1, ASS1, ATL3, ATOX1, ATP1A1, ATP2B4, ATP5F1A, ATP5F1B, ATP5F1C, ATP5F1D, ATP5IF1, ATP5ME, ATP5PF, ATP5PO, ATP6AP1, ATP6AP2, ATP6V0A1, ATP6V1A, ATP6V1B2, ATP6V1D, ATP6V1E1, ATP6V1F, ATP6V1G1, ATP6V1H, AZGP1, AZU1, B2M, B4GALT1, BACE2, BANF1, BASP1, BCAP31, BCL2L13, BCL2L15, BIN2, BLMH, BPI, BPIFA1, BPIFB1, BPIFB2, BPIFB4, BTF3, BUB3, BZW1, BZW2, C19orf33, C1QBP, C1orf116, C3, C4A, C5, C6orf58, C9, CALML3, CALML5, CALR, CALU, CAMP, CAND1, CANX, CAP1, CAPG, CAPN1, CAPN2, CAPNS1, CAPRIN1, CAPS, CAPZA1, CAPZA2, CARHSP1, CASP14, CAST, CAT, CBR1, CBR4, CCAR2, CCDC47, CCT2, CCT3, CCT4, CCT5, CCT6A, CCT7, CCT8, CD14, CD36, CDA, CDC37, CDC42, CDH1, CEACAM1, CEACAM5, CES1, CES2, CFB, CFI, CFL1, CHCHD3, CHID1, CHL1, CHMP1A, CHMP2A, CHMP2B, CHMP4B, CHP1, CIB1, CKAP4, CKMT1A, CLC, CLCA4, CLIC1, CLIC4, CLIC6, CLNS1A, CLTA, CLTC, CLU, CMPK1, CNDP2, CNN2, CNOT12, COG1, COMT, COPA, COPB2, COPE, COPS8, CORO1A, CORO1C, COTL1, COX4I1, COX5A, COX5B, COX6B1, COX6C, COXFA4, COXFA4L3, CP, CPA4, CPNE1, CPNE3, CPSF1, CRIP2, CRISP3, CRNN, CRP, CRYM, CRYZ, CS, CSDE1, CSE1L, CSNK2B, CST3, CSTA, CSTB, CTBS, CTNNA1, CTSA, CTSB, CTSC, CTSD, CTSG, CTTN, CYB5B, CYB5R1, CYB5R2, CYB5R3, CYBA, CYBB, CYCS, CYRIB, DBI, DBNL, DCD, DDT, DDX1, DDX39A, DDX39B, DDX3X, DDX5, DECR1, DENR, DHRS4, DIABLO, DLAT, DLD, DLST, DMBT1, DMKN, DNAJA2, DNAJB1, DNAJC3, DNAJC5, DNM2, DPP3, DPP7, DPYSL2, DSC1, DSC2, DSC3, DSG1, DSG3, DSP, DUSP14, DYNC1H1, DYNC1I2, DYNC1LI1, DYSF, EBP, ECH1, ECHS1, ECI1, EEF1B2, EEF1D, EEF1G, EEF2, EFHD2, EFTUD2, EHD1, EIF2AK2, EIF2B2, EIF2S3, EIF3B, EIF3E, EIF3F, EIF4A1, EIF4A2, EIF4A3, EIF4E, EIF4H, EIF5, EIF5A, EIF6, ELANE, EML2, ENO1, ENPP4, EPHX1, EPPK1, EPS8L2, ERH, ERLIN2, ERO1A, ERP29, ESD, ETFA, EVPL, EZR, F11R, F2, F3, F5, FABP5, FAF2, FAM107B, FAM3B, FASN, FAU, FCGBP, FERMT3, FGA, FGB, FGG, FGR, FH, FKBP1A, FLG, FLG2, FLNA, FLNB, FLOT1, FLOT2, FN1, FTH1, FURIN, FUS, FXN, FXYD3, G3BP1, G6PD, GALE, GAN, GANAB, GAPDH, GBP6, GC, GCA, GCN1, GDA, GDI2, GET3, GGCT, GGH, GIPC1, GLIPR2, GLRX, GLTP, GLUD1, GLUL, GMPS, GNAI2, GNAI3, GNB1, GNB2, GNG5, GNPDA1, GOLM1, GOT1, GOT2, GP2, GPI, GPRC5B, GRB2, GSDMA, GSDMD, GSN, GSR, GSS, GSTA1, GSTA2, GSTK1, GSTO1, GSTP1, GTF2A1, GYG1, H1-0, H1-10, H1-2, H1-3, H1-4, H1-5, H2AX, H3-3A, H3C15, H4C1, HADH, HADHA, HADHB, HAL, HARS1, HBA1, HBB, HCLS1, HDGF, HDLBP, HEBP2, HIGD1A, HINT1, HK1, HLA-A, HLA-B, HLA-C, HLA-E, HMGA1, HMGB1, HMGB2, HMGN2, HMOX2, HNRNPA0, HNRNPA1, HNRNPA2B1, HNRNPA3, HNRNPC, HNRNPDL, HNRNPH1, HNRNPK, HNRNPL, HNRNPM, HNRNPR, HNRNPU, HNRNPUL2, HP, HP1BP3, HPX, HSD17B10, HSD17B12, HSP90AA1, HSP90AB1, HSP90B1, HSPA2, HSPA4, HSPA5, HSPA8, HSPA9, HSPB1, HSPD1, HSPE1, HSPH1, HTRA1, HYOU1, IAH1, IDE, IDH1, IFIT1, IFIT3, IGF2, IL16, IL1RN, IL36G, ILF3, IMMT, IMPA1, IQGAP1, ISG15, ITGAL, ITGAM, ITGB2, ITIH4, ITPA, IVL, JCHAIN, JUP, KARS1, KLK10, KLK14, KLK5, KLK9, KNDC1, KRT1, KRT10, KRT13, KRT14, KRT15, KRT16, KRT17, KRT18, KRT19, KRT2, KRT23, KRT24, KRT4, KRT5, KRT6A, KRT6B, KRT7, KRT8, KRT9, KYNU, LACRT, LAD1, LAMTOR3, LANCL2, LAP3, LASP1, LBR, LCN1, LCN15, LCN2, LCP1, LDHA, LDHB, LETM1, LGALS3, LGALS3BP, LGALS7, LITAF, LMNA, LMO7, LPO, LRBA, LRG1, LRRC26, LRRC59, LRRFIP1, LSM2, LSM3, LSP1, LSR, LTA4H, LTF, LUM, LYPD2, LYZ, M6PR, MACROH2A1, MAN2B1, MAP2, MAP4, MAPK1, MAPK14, MAPK1IP1L, MAPK3, MAPRE1, MAT2A, MATR3, MBNL1, MCFD2, MCM5, MDH1, MDH2, ME1, MESD, MGP, MIF, MISP, MMP8, MMP9, MNDA, MPO, MRPL45, MSLN, MSN, MT-CO2, MTA2, MTHFD1, MTPN, MUC1, MUC4, MUC5AC, MUC5B, MUC7, MVB12A, MVP, MX1, MYH14, MYH9, MYL6, NADSYN1, NAGK, NAMPT, NANS, NAP1L4, NAPA, NAPRT, NCF2, NCKAP1, NDRG1, NDUFAB1, NDUFB10, NDUFB6, NDUFV2, NEU2, NHERF1, NIBAN1, NIBAN2, NIPSNAP3A, NME2, NONO, NPEPPS, NPM1, NRAS, NSDHL, NSF, NUCB1, NUCB2, NUCLEOLIN, NUP62, OAS3, OCIAD1, OLFM4, OPRPN, ORM1, OSBP, OSTF1, OTUB1, OXSR1, P4HB, PADI4, PAICS, PAIP2, PAK2, PARK7, PCBP1, PCDH1, PCMT1, PCNA, PDCD10, PDCD6IP, PDIA3, PDIA4, PDIA6, PDLIM1, PDLIM5, PDXDC1, PEBP1, PFDN4, PFKP, PFN1, PGAM1, PGD, PGK1, PGLS, PGM1, PGM2, PGRMC1, PHB1, PHB2, PHGDH, PI3, PICALM, PIGR, PIN1, PIP, PKM, PKP1, PKP3, PLA2G4B, PLEC, PLEKHO2, PLG, PLIN3, PLS3, PML, PNP, PODXL, POLDIP3, POR, POTEF, PPA1, PPA2, PPIA, PPIB, PPL, PPP1CC, PPP1R12A, PPP2R1A, PPP2R2A, PPP4C, PRB2, PRB3, PRB4, PRDX1, PRDX2, PRDX3, PRDX4, PRDX5, PRDX6, PRH1, PRKCD, PRKDC, PROM1, PRPF19, PRR4, PRSS8, PRTN3, PSAPL1, PSMA1, PSMA2, PSMA3, PSMA4, PSMA5, PSMA6, PSMA7, PSMB1, PSMB10, PSMB2, PSMB3, PSMB5, PSMB6, PSMB7, PSMB8, PSMC1, PSMC2, PSMC3, PSMC6, PSMD1, PSMD14, PSMD2, PSMD6, PSMD7, PSME1, PSME2, PTBP1, PTMA, PTMS, PXN, PYCARD, PYGB, PYGL, QSOX1, RAB11B, RAB11FIP1, RAB13, RAB14, RAB21, RAB27A, RAB3D, RAB6A, RAB7A, RAC1, RAC2, RACK1, RAD23A, RAD23B, RALB, RALY, RAN, RANBP1, RAP1B, RARRES1, RBM15B, RBM3, RBM8A, RBMX, RETN, RHOA, RHOG, RIGI, RNASE1, RNASE2, RNASE3, RNASE7, RNH1, RNPEP, RPA2, RPL10A, RPL12, RPL13, RPL13A, RPL14, RPL15, RPL17, RPL18, RPL18A, RPL19, RPL21, RPL22, RPL23, RPL23A, RPL24, RPL27, RPL27A, RPL28, RPL29, RPL3, RPL30, RPL31, RPL32, RPL34, RPL35, RPL35A, RPL36, RPL37A, RPL38, RPL4, RPL5, RPL6, RPL7, RPL7A, RPL8, RPL9, RPLP0, RPLP1, RPLP2, RPN1, RPN2, RPS10, RPS11, RPS12, RPS13, RPS14, RPS15, RPS16, RPS17, RPS18, RPS19, RPS2, RPS20, RPS21, RPS23, RPS26, RPS27, RPS28, RPS29, RPS3, RPS3A, RPS4X, RPS5, RPS6, RPS7, RPS8, RPSA, RPTN, RRBP1, RSPH9, RTN3, RTN4, RUVBL1, RUVBL2, S100A10, S100A11, S100A12, S100A14, S100A16, S100A2, S100A4, S100A6, S100A7, S100A8, S100A9, S100P, SAA1, SAA2, SACK1H, SAFB2, SAMD9, SAMHD1, SAMM50, SAR1B, SBSN, SCAMP2, SCEL, SCFD1, SCGB1A1, SCGB1C2, SCGB1D1, SCGB1D2, SCGB2A2, SCP2, SDCBP, SDCBP2, SDF4, SEC13, SEC22B, SEC61B, SEL1L, SEMG2, SEPTIN11, SEPTIN7, SEPTIN8, SERBP1, SERPINA1, SERPINA12, SERPINA3, SERPINB1, SERPINB12, SERPINB13, SERPINB3, SERPINB4, SERPINB5, SERPINC1, SERPINF1, SERPING1, SF3A3, SF3B3, SF3B5, SFN, SFPQ, SFT2D2, SH3BGRL, SH3BGRL3, SH3GL1, SIRPA, SLC13A2, SLC25A3, SLC25A5, SLC26A2, SLC27A4, SLC2A3, SLC6A14, SMARCB1, SMR3B, SND1, SNRNP40, SNRPD1, SNRPD2, SNRPD3, SNRPF, SNX2, SNX5, SOD2, SORD, SORT1, SPCS2, SPINT1, SPRR3, SPTAN1, SPTBN1, SPTBN2, SQOR, SRGN, SRRM2, SRRT, SRSF1, SRSF2, SRSF3, SRSF5, ST13, STATH, STMN1, STOM, SUB1, SUCLG2, SULT2B1, SUMO2, SYK, SYPL1, TACC2, TACSTD2, TAGLN2, TALDO1, TAP1, TAP2, TBCA, TCN1, TCP1, TECR, TF, TFG, TGM1, TGM2, TGM3, THBS1, TJP1, TJP2, TKT, TLN1, TLR2, TM9SF2, TMEM109, TMEM40, TMOD3, TMPRSS11A, TMPRSS11E, TMSB10, TMSB4X, TNFSF13, TOMM20, TOMM22, TOP1, TOR1AIP1, TP53I3, TPD52, TPI1, TPM3, TPPP3, TPT1, TREX2, TRIM28, TRIM29, TRMT112, TSPO, TST, TTR, TUBA1A, TUBA1C, TUBA4A, TUBB, TUBB4B, TUBG1, TUFM, TWF2, TXN, TXNDC17, TXNL1, TXNRD1, TYMP, U2AF2, UBA1, UBAP1, UBE2K, UBE2L6, UBE2V1, UBE2V2, UGDH, UGP2, UNC13D, UQCRB, UQCRC1, UQCRC2, USP15, VAMP3, VAPA, VARS1, VAT1, VAV1, VCL, VCP, VIM, VPS35, VPS37B, VPS4B, VSIG10L, VTN, WARS1, WASF2, WDR1, WDR77, XRCC6, YARS1, YBX1, YBX3, YOD1, YWHAB, YWHAE, YWHAG, YWHAH, YWHAQ, YWHAZ, ZC3HAV1, ZG16B, ZNF185, ZRANB2, ZYX
Column: ao2c01864_si_006.txt--Gene
Caption: ao2c01864_si_006.txt

Paper: PMC9113002 (part 2 of 2)
